Paper: PMC11384097
Gene lists read by software from the paper's tables and supplementary files (Rummagene). Names were converted to human gene symbols, whatever the organism studied; row order is not kept.

Column: mmc2.xlsx-X2K_up-Kinase
Genes (5): CDK1 AURKB PLK1 AURKA CDK2

Column: mmc2.xlsx-X2K_dn-Kinase
Genes (5): AKT1 SRC ERBB3 PRKDC MAPK3

Column: mmc2.xlsx-KEA_up-Kinase
Genes (5): SRPK3 CLK2 SRPK1 CDK12 CLK1

Column: mmc2.xlsx-KEA_dn-Kinase
Genes (5): PRKCA PAK2 WNK1 PTK2B TTN

Column: mmc2.xlsx-ChEA_up-Transcription_factor
Genes (5): HMGA1 HMGA2 ETV4 SOX15 PITX1

Column: mmc2.xlsx-ChEA_dn-Transcription_factor
Genes (5): DMRT2 TBX4 PAX4 ZNF648 HNF1A

Column: mmc3.xlsx-pathways_survival-Kinase
Genes (10): PLK1 CHEK1 CDK1 AURKA CDK2 CHEK2 BUB1B AURKB PTK2 BUB1

Column: mmc3.xlsx-pathways_survival-Intermediate
Genes (7): TNS1 AQP1 CDC25A HASPIN FAXDC2 CDCA5 EMCN

Column: mmc3.xlsx-pathways_survival-TF
Genes (7): GATA1 ETV4 HMGA1 DMRT2 TBX4 TCF21 TAL1

Column: mmc5.xlsx-BR-gene_symbol
Genes (178): CCL19 UBE2C KRT81 TFAP2A XCL2 TFAP2C SYCE3 ENDOG CXCL17 PRSS8 CAPN8 AGR3 PIP C5orf46 PIERCE2 TFF1 MMP1 CD2 ZG16B ITGB6 CD48 CXCL9 SYNE4 TMPRSS13 SCGB2A2 ANKRD30A MSMB CST2 FDCSP FOXA1 NKG7 KDF1 AZGP1 CAPN13 CLDN3 S100P ST8SIA6 VTCN1 KRT23 GZMB UBE2T JCHAIN ZSCAN16 MUCL1 AGR2 CRABP2 FSIP1 TMEM238 CYP2B6 CD52 S100A7 ESM1 LRRC15 NAT1 SUSD3 SLITRK6 SPDEF LY86 SPINK8 LTB IQANK1 FKBPL CLPSL1 GJC3 ABCC11 CCL18 GZMH GRHL2 CCDC167 NECTIN4 COXFA4L3 H2AC7 CST1 CXCL13 SRMS MMP3 HOXC10 IRX5 COL10A1 CD3D CLEC3A MMP9 KRTCAP3 CHMP4C CALHM6 ZNF239 H2BC5 CXCL11 CCL4 H3C4 ESRP1 SCGB2A1 GZMK NUPR2 PRR15L MMP7 HCST CCR5 C1orf210 CALML5 CREB3L4 CTLA4 HOXC13 SCGB1D2 CCL8 S100A14 ANKRD22 PRR15 OVOL2 SERPINA11 CCDC160 CRB3 ALDH3B2 IDO1 FPR3 GLYATL2 KRT6B THRSP PCP2 CLPSL2 DPM3 ADAMDEC1 TTC36 EHF GNG5B CBLC MMP11 CXCL10 TFF3 LY96 VWA2 ACOT4 LMX1B PKIB BIK CYP4Z1 HLA-DQA2 LYZ TIPE2 MMP12 FAAH2 PLAAT2 H2AC8 GZMA PRAME GRP EFNA4 H2BC12 TNFAIP6 LRRC31 MMP13 ZNF552 CBR3 SIT1 SLAMF8 CEACAM6 ADIRF AP1M2 AARD CAPN9 CCL3 BCL2A1 MYB EPCAM EPYC C9orf152 RHOV WNT2 RNASE6 BATF CTHRC1 NACA2 RAB25 CD79A SMIM22 GATA3 TREM2 ERICH2

Column: mmc5.xlsx-CCRCC-gene_symbol
Genes (125): PTH2R RNF186 SMIM24 BHMT LRP2 H1-3 H2BC17 LGALS2 SLC6A3 CA9 RELL1 DDC H3C11 H2AC4 HAO2 H4C4 H4C3 H4C16 ENPP3 TRIM15 CDH16 PKHD1 SLC22A11 SLC5A10 AGXT2 MIOX SLC2A2 GBA3 H4C13 CXCL10 SLC5A12 SLC28A1 H2AC14 ACMSD GLYATL1 TINAG H4C8 CD70 H2AC12 CLDN2 CLTRN UGT2A3 LYG1 H1-2 RBP5 PRODH2 H2BC9 HAVCR1 SLCO4C1 CLEC18B RHEX SERPINA6 RAB42 H4C12 H2AC7 UGT1A9 FOLR1 REN TNFAIP6 PDZK1IP1 TAS2R3 TM4SF5 ESM1 UGT2B7 GSTA2 H2AC13 NAT8 TAS2R19 NR1H4 H2AC16 H1-5 H3C13 SLC17A1 SLC3A1 H2BC12 UGT1A6 SLC17A3 HGD H4C2 DPYS CFAP96 H4C6 SLC17A4 ARSL H4C1 ZNF460 H1-4 CLRN3 ACSM2A TAS2R30 GSTA1 TMEM174 TREM2 ALPK2 GALNT14 ACY3 UGT1A7 CCDC198 H4C5 WDR72 TAS2R31 H3C1 ADIRF H2BC5 PDZK1 GLYAT H2BC14 H3C7 H2BC13 TAS2R46 ACSM2B PLA2G12B H2AC8 H2AC20 UGT1A4 H3C4 H2BC3 H2AC21 POU5F1 SLC13A1 H2BC11 TIMD4 QRFPR SLC22A2 H3C12

Column: mmc5.xlsx-CO-gene_symbol
Genes (172): GUCA2A IL1B LCN2 COXFA4L3 HHLA2 CXCL3 CDX2 CLDN3 JCHAIN CASP5 CEACAM5 PIGR NAT2 H2BC12 GPR15LG WNT2 CENPW MUC13 BIK SMIM22 GPA33 AGR3 LGALS2 CCR5 REG3A LYZ CLCA1 PHGR1 ETV4 NXPE4 SPINK4 CXCL1 HNF4A MISP CALHM6 EFNA2 GUCY2C LRRC31 CCL13 TFF3 IDO1 CDX1 CD52 CST1 MMP3 FAM3D AOC1 PPP1R14D NR1I2 ISX STX19 TMEM238 KRTCAP3 BNIP5 SPINK1 CCL8 CCL3 CXCL10 CTLA4 LY96 CYP2S1 DEFA5 GZMB GZMK FUT3 CD2 VIL1 CFTR SACK1E CD79A TINAG CCL19 NXPE1 BCL2A1 FOXA2 LYPD8 BTNL3 C9orf152 CXCL8 PRR15L RAB25 CA9 NOX1 CXCL9 SLAMF8 ARL14 FDCSP TM4SF5 USH1C CCL4 KLRB1 KRT20 CBLC CLDN2 CXCL11 TMT1B PI3 CCL3L3 PLS1 CEACAM7 RNF186 S100P REG4 CD3D EHF TRIM15 TMEM171 CCL18 OSM COL10A1 FPR3 PRAP1 RETNLB TREM2 CXCL5 IHH POF1B CLRN3 ASCL2 PLA2G7 PRR15 EPS8L3 NOXO1 CAPN8 MYO1A GPX2 DDC AGR2 CXCL13 B3GNT3 MEP1A EPCAM MMP7 DPEP1 FOXA3 TFF1 CLC CDH17 LGALS4 HKDC1 TRIM31 CCL24 CEACAM6 SMPDL3B HCST HOXB9 TMEM238L PLEK2 GZMA UBE2C AP1M2 HNF4G MMP12 ARSL KCTD14 PDZK1IP1 MMP9 ANKRD22 SACK1B UGT2A3 BATF GZMH C1orf210 SLC26A3 CCL11 FABP1 DEFA6 MMP1 APOBEC1 TSPAN8 CCL20 ADAMDEC1

Column: mmc5.xlsx-GBM-gene_symbol
Genes (67): H3C13 LYPD1 BLID H2BC12 TAS2R3 GPR75 H3C4 ZNF221 H1-2 TAS2R31 H3C8 H2BC13 IBSP RPE65 TAS2R46 H4C1 H2AC20 H2AC4 H4C8 H2AC16 TMT1B RAB39A FABP7 RELL1 H2AC8 H1-3 AQP4 ZNF460 ZNF805 H2AC12 POU3F2 H3C7 H1-4 H2AC11 H3C11 H3C10 CASTOR2 H2BC14 NMB TAS2R19 H4C2 POMK H3C12 H1-5 H4C6 HEPACAM H2BC17 CCL3 EPCIP WDR49 TREM2 H4C12 H2BC9 H4C4 H2BC5 H2AC13 NKAIN3 H4C3 H2BC11 H2BC3 H4C13 H2AC14 H2AC21 H3C1 H2AC7 TAS2R30 H4C5

Column: mmc5.xlsx-HNSCC-gene_symbol
Genes (140): IDO1 GBP6 CSTA BNC1 H3C8 KRT75 CXCL9 CXCL13 IVL WFDC12 LCE3A H2BC12 H4C8 PI3 KRTDAP KRT14 RNASE7 KLK12 MMP1 LCE3D MMP9 H2AC8 KRT16 H2AC21 RAB38 H2BC17 H2AC11 FGFBP1 H1-1 S100A2 H2BC9 GJB5 CALML3 SPRR2A H2BC13 AMTN PGLYRP4 S100A7 ZNF460 H3C7 CNFN KRT17 H1-4 TMPRSS11D SACK1B H2BC14 ADAMDEC1 H4C4 H3C4 LGALS7B IL1A H4C16 KRT6A H4C12 H4C3 GPR52 SPRR2B TAS2R19 AIM2 SERPINB3 FOXE1 PTHLH H3C11 H1-3 H2AC13 H2AC20 H2AC4 H2BC11 GJB2 DSC3 H2AC14 CD80 CCL24 GZMA H4C6 H3C12 KRT6B H2BC3 TMPRSS11F LCE3E H4C2 CTLA4 CXCL10 FAM25A MMP3 GZMB MMP10 SPRR1B TMPRSS11E SFN IL36G GPR15LG AKR1B10 CRCT1 H1-5 H4C13 H3C13 MMP13 IL36RN H2AC7 SPRR2G CAPNS2 H3C1 SERPINB4 RAET1L MMP12 S100A7A CLCA2 H1-2 GJB3 H2BC5 H2AC16 HEPHL1 CD3D CXCL11 LY6D GPR87 IGFL1 PGLYRP3 SERPINB13 EPGN MCTS2 H4C1 GSDMC TP63 SERPINB5 SPRR2D H3C10 KRT5 TAS2R31 SPRR1A IL36A DEFB4A DSG3 SPRR2E KRT6C CCL18 H4C5 SPRR2F H2AC12

Column: mmc5.xlsx-LSCC-gene_symbol
Genes (120): KRT6C CXCL10 S100A2 KRT5 ADH7 H2AC7 CST1 SERPINB13 COL10A1 SPRR1B H3C10 CAPNS2 MSMB MMP10 BIK ABCA13 FGFBP1 H2AC11 H2BC18 DSC3 H3C13 H4C1 H3C12 H1-4 MCTS2 H2BC3 H2AC14 ZNF805 SPRR2A GJB5 SPRR2D UPK1B ROS1 TMPRSS11A TAS2R19 MMP13 TAS2R46 KRT6A CXCL13 H2AC16 TP63 H1-5 SERPINB3 NTS CXCL17 FOXE1 ZNF460 H2AC13 GPR15LG GSDMC CCDC134 SERPINB5 H3C4 POMK TAS2R30 MMP1 H4C2 KRT17 H2BC11 H4C5 GJB3 SFN H3C8 GBP6 H1-3 H4C16 H2BC13 H2AC8 CXCL9 KRT16 ADAMDEC1 IL36G RAET1L SCGB3A2 TMPRSS11E H4C13 H2BC17 PRAME SFTPA1 EGFL6 TMPRSS11D H2AC21 GPR87 MMP9 H4C3 H2BC5 H2BC9 H2BC12 H2AC20 MMP12 H3C11 KRT6B PTHLH TAS2R31 H2AC12 CCL18 SPRR1A UGT1A6 AKR1B10 CLCA2 MMP7 H1-1 H3C7 H4C6 H2AC4 PI3 H3C1 CCL3 SACK1B H4C8 H1-2 H2BC14 H4C4 CALML3 GPR52 H4C12 SFTPA2 DSG3 SCGB1A1 SFTPB

Column: mmc5.xlsx-LUAD-gene_symbol
Genes (102): ROS1 H2AC7 H2BC3 MMP9 H3C7 CAPN8 H2AC11 GPR52 SCGB1A1 TAS2R46 PIGR H3C11 CST1 NAPSA BPIFA1 CCL20 H1-4 SFTPD SFTPB CEACAM6 MMP1 H2BC11 JCHAIN CD3D CTLA4 H3C13 H3C10 SMPDL3B H3C4 H3C1 H1-2 SLC34A2 LYZ SFTPC TREM2 IDO1 H4C6 H4C8 MMP12 H4C2 H4C1 LRRN4 GGTLC1 H3C8 GZMA H2BC5 CYP2B6 H2AC14 SCGB3A1 CXCL17 LY96 TAS2R19 AGR2 CCL18 H4C5 H1-5 GPR39 ARHGEF38 H2AC16 CTSE H3C12 TAS2R31 H4C13 SMIM22 H4C4 H2AC21 CCL13 H4C16 WFDC10B H2AC20 COL10A1 FOLR1 SCGB3A2 H4C12 H2BC17 TAS2R30 H4C3 ZNF460 SFTPA1 NKX2-1 H2AC13 H2BC14 SLC22A31 AGR3 CXCL9 H2AC12 SLC6A14 LAMP3 TMC5 H2BC13 PRR15L XKRX H2BC12 H2AC4 MMP7 C4BPA H1-3 CXCL10 SFTA2 H2BC9 H2AC8 SFTPA2

Column: mmc5.xlsx-OV-gene_symbol
Genes (68): VTCN1 SETSIP HOXD1 DAPL1 UGT2B7 FGF18 WFDC2 RTP4 ESM1 AP1M2 HCST ERICH2 CLDN16 KLK6 CXCL11 H2AC8 COL10A1 ZSCAN16 RHEX CCL3 IL4I1 EPCAM UBE2C PRAME ZBTB12 FOXJ1 KRT23 CCL8 FKBP1C ZBED2 CXCL10 ESRP1 KLK8 KLK5 CLDN3 SLC34A2 CENPW TREM2 GNG5B TMEM139 KLHL14 TMPRSS3 LYPD1 LCN2 SLPI NACA2 H3-5 MSLN PNOC MMP7 FOLR1 SCGB1D2 SCGB2A1 DPM3 LEMD1 SMPDL3B CSNK2A3 CTHRC1 NMU H2BC12 CRABP2 DCDC2 C1orf210 WT1 SMKR1 EGFL6 EPYC CLDN6

Column: mmc5.xlsx-PDA-gene_symbol
Genes (119): GC CST2 CTHRC1 CHST4 INS H2BC5 H2BC9 OLFM4 H2BC11 H4C13 REG1A TM4SF5 LGALS4 ITGB6 SLC6A14 H2AC4 H2AC13 CXCL10 CEACAM7 SFTA2 H4C16 TAS2R31 PPY ZNF805 H1-5 APCS H1-3 TAS2R46 ANXA10 H3C12 CXCL5 SERPINA4 FER1L6 EPS8L3 LEMD1 H4C6 C5orf46 H3C10 EPYC CCL18 MMP12 CAPN8 H2AC12 H3C4 H4C3 H2AC7 H1-1 H2BC12 MMP1 H4C2 GPR52 BNIP5 H4C8 MISP H3C7 CEACAM5 S100P H2AC16 ERN2 CST1 BIK COL10A1 H4C1 H1-4 GPX2 MYEOV MMP11 H1-2 MUC13 REG3A TAS2R19 CCL20 H3C11 H4C4 COXFA4L3 H2AC20 ZNF460 AGR2 GCG DUOXA2 TAS2R30 TM4SF4 B3GNT3 H2AC14 AGR3 TFF2 LYZ H2AC11 H2BC13 CTSE CEACAM6 SMIM22 LCN2 PRR15L H3C13 PLEK2 MMP7 H2AC21 H2BC3 CFTR H4C12 ARL14 H2BC17 TRIM15 SACK1B TCN1 TFF1 TMC5 H3C1 IGFL2 TRIM31 UGT1A10 H2AC8 H4C5 SPINK1 H2BC14 MSLN REG4 CLDN2

Column: mmc5.xlsx-UCEC-gene_symbol
Genes (82): CCDC134 H3C12 H2BC13 TAS2R31 PRAME H2AC4 H3C10 MCTS2 H4C2 TAS2R50 H3C7 SCGB1D2 H2AC14 KRT23 H3C11 KLHL14 H2AC21 TAS2R19 POTEF PI3 SLC34A2 VTCN1 H1-4 ZNF460 H4C16 H4C3 PIGR CENPW H2BC17 MUC16 H2AC16 H2AC8 H4C8 WFDC2 SMIM22 CXCL10 ALPG IDO1 H2BC14 H3C1 H1-2 MMP12 SCGB2A1 H2BC9 TAS2R30 H3C4 H2AC20 MMP7 AGR3 H2BC3 RHEX H2AC13 EHF UGT2B7 CAPN13 H4C13 H2AC12 H3C13 LEMD1 TAS2R3 H4C6 H2BC5 TAS2R13 H2BC18 H4C12 H4C4 UBE2C MOGAT1 SMPDL3B TAS2R46 H4C5 H1-5 H2BC11 LCN2 H4C1 H1-3 H2BC12 CLDN3 POMK H3C8 H2AC7 H2AC11
